Paper: PMC8261504 (part 133 of 183)
Source: Rummagene, which extracts columns of genes from supplementary tables. Genes are given as human symbols even where the study used another organism, and not in the table's order.

Column: ADVS-8-2101458-s006.xlsx-S_Table_8_1_TCGA-Unnamed_160
Caption: Supporting Table 8.1  Click here for additional data file
Genes (735): ABCC2, ABI3BP, ACD, ACO2, ADAM11, ADAM9, ADGRL4, ADORA2B, ADRA1D, AEBP1, AGFG2, AGL, AHCYL1, AIMP2, AJM1, AKAP12, AKR1C3, ALDOA, ALG12, ALKBH4, ALOX5AP, ALOXE3, ALX1, AMBP, AMD1, AMPD3, ANGPT1, ANKRD10, ANKRD28, ANKRD33, ANKRD46, ANKRD54, ANKS1A, ANO1, ANXA13, ANXA2, AP5Z1, APBB2, APRT, ARFGEF2, ARGLU1, ARHGDIA, ARIH1, ARL4C, ARL6IP1, ASAH2, ASB9, ASGR2, ATF7IP, ATP1B3, ATPAF2, AVPR1B, AXIN2, B3GNT2, BARD1, BCO2, BHLHE40, BLNK, BMAL2, BMPR1A, BNC1, BNIP3L, BOP1, BRWD1, BUB1, BUB3, C1QA, C2CD5, C3, C3orf70, C4A, CA12, CACNA1E, CAD, CALM1, CAPN3, CAPZA2, CARD19, CASP7, CAST, CASZ1, CAV1, CBS, CBX6, CCDC88C, CCDC89, CCL20, CCL25, CCN1, CCNA2, CCR6, CD27, CD55, CD59, CD8A, CDC42EP2, CDC42EP5, CDC42SE1, CDC50A, CDKN1B, CEACAM4, CEBPA, CELF2, CENPU, CEP57, CERS1, CERS2, CES3, CETN1, CHEK2, CHMP2A, CIMIP2C, CIT, CKLF, CKS2, CLDN4, CLDN5, CLEC3B, CLIC5, CLSPN, CLTC, CMPK1, CMTR1, CNTN3, COG5, COL11A1, COL12A1, COL18A1, COL7A1, COPS5, CPNE8, CRACDL, CRIP1, CRISP2, CSGALNACT2, CSRNP1, CTDSP2, CTNNB1, CTSC, CTSF, CX3CR1, CXCL10, CXCL8, CXCR2, CYB5A, DACH1, DCAF7, DCTD, DCXR, DDIAS, DDIT4, DDR2, DDX1, DDX11, DDX20, DEFA1, DEK, DENND2B, DHX30, DKC1, DMXL2, DNAH9, DNAJB13, DNAJB6, DNAJC19, DNAJC7, DNM3, DPY30, DRC8, DSP, DUSP2, DUSP7, DYNC1I2, DYRK4, E2F2, E2F3, E2F4, EBF1, EEF1E1, EFHD1, EIF2S1, EIF5A, ELAPOR1, ELF4, ELOF1, ELP5, EMILIN2, ENDOU, ENO3, ENPP3, ENTPD6, EPB41, EPSTI1, ERCC3, ERG, ERI2, ERRFI1, ESR2, ESYT2, EVI2B, EXOSC5, EXTL2, F2RL1, FABP7, FAM111A, FAM120A, FAM131B, FANCA, FAR2, FASTKD1, FBLN7, FBXL6, FBXO38, FBXO4, FBXO41, FCN3, FEM1A, FGF1, FGF18, FGL2, FHIT, FIBCD1, FICD, FIGN, FKBP4, FKBPL, FN1, FNBP1L, FNDC3A, FOXA2, FUCA1, FUOM, FZD7, GABARAPL1, GABRB3, GABRQ, GAGE2C, GAS1, GAS2L3, GDF9, GDPD3, GINS1, GJA1, GK, GLI2, GLIPR1, GMNN, GMPPA, GNA14, GNS, GOT1, GPD1, GPR176, GPR27, GPR39, GRAP2, GRN, GSTZ1, GUCY1A1, H1-2, H2AX, H2BC17, H2BC9, HAMP, HAS2, HBEGF, HBP1, HBZ, HCLS1, HDAC6, HGF, HHEX, HILPDA, HIVEP2, HK2, HLA-DMA, HMGCS2, HMX2, HOXA11, HOXC6, HOXD12, HP, HPD, HPGDS, HPS3, HSDL1, HSPA5, HSPA8, HTR4, ID2, ID3, IFIT3, IGFBP4, IL11, IL22RA2, IL2RB, INCENP, INF2, IRS2, ISYNA1, ITGA5, ITGB1BP1, ITGB3, ITIH3, ITM2C, ITPR1, JAG1, JUN, KARS1, KCNC4, KCND3, KCNJ14, KCNJ8, KCNN4, KIF3A, KISS1, KIT, KLF4, KLF9, KLHL20, KLHL22, KLK3, KLK8, KPNA2, KPNA6, KRT40, KRT8, LAMTOR5, LAPTM5, LARGE1, LAX1, LCE1C, LDLRAD4, LEP, LEPROTL1, LGR5, LHB, LILRA6, LIMD2, LIMS1, LINGO4, LMNB1, LOX, LOXL4, LPAR1, LRPAP1, LRRC17, LRRC3, LRRC40, LSM10, LST1, LTB, LTBP2, LTF, LY6D, LYAR, MAB21L3, MACF1, MACROH2A2, MANF, MAP2K1, MAP7, MAPK13, MARCKS, MAT1A, MATN2, MCAM, MCF2L, MCL1, MCM5, MCOLN3, MCRIP2, MDFIC, ME2, MED13L, MEIS2, MEST, METTL1, MIEN1, MIPEP, MLC1, MMP16, MMP19, MPHOSPH6, MPRIP, MRPL42, MRTO4, MSRA, MTA1, MTERF1, MTHFD1, MTHFS, MTSS1, MUTYH, MVB12A, MXRA5, MYB, MYC, MYLK, NAAA, NAP1L1, NAT9, NAXD, NCAM1, NCOA1, NDC80, NDUFA8, NDUFAF1, NDUFC2, NDUFS8, NEDD9, NEK1, NEK2, NELFA, NELL1, NES, NFAT5, NFIB, NFKBIA, NFYB, NINJ2, NME2, NMNAT2, NMUR2, NOTCH4, NPHS1, NPR3, NPTX1, NR4A2, NREP, NT5DC1, NUCB2, NUDT11, NUDT13, NUP155, NUP58, NUPR1, NXF1, OAS2, OAT, OGFOD3, OPCML, OR1Q1, OR4C13, OR8D4, OR9G1, OSR2, PABPC4, PAFAH1B1, PAFAH1B3, PAIP1, PARM1, PARP1, PARP3, PARVA, PBK, PCCB, PCGF6, PCSK5, PCYT1A, PDCD5, PDGFB, PDGFC, PDIA6, PDLIM5, PDZRN3, PEA15, PEX13, PEX14, PFDN2, PFKP, PGLS, PGRMC1, PHF3, PHLPP1, PHOX2B, PIAS1, PIK3R4, PIN1, PIP4K2B, PIP4K2C, PITX2, PKHD1L1, PLA2G4C, PLAGL1, PLEC, PLEKHA1, PLEKHG1, PMVK, PODXL, POLE2, POLK, POPDC1, PPIH, PPP2R2A, PPP2R3B, PPP2R5C, PPP2R5D, PPP3R1, PREP, PREX1, PRG2, PRKACB, PRKAG2, PRKAR1A, PRKAR1B, PRKD3, PRNP, PROS1, PRR15L, PRR5, PSG3, PSMA4, PSMB8, PSMD8, PSME1, PSME2, PSMF1, PTBP3, PTCH2, PTEN, PTGS1, PTGS2, PTPRB, PTPRJ, PTX3, QTMAN, RAB9A, RACGAP1, RANGRF, RAP1A, RAP2A, RARS1, RASA4, RBM15, RCBTB2, RCOR1, RCSD1, RDH10, RELCH, RETN, RFC5, RFX2, RGMA, RGS1, RGS18, RGS4, RGS7, RHOH, RLIG1, RNF103, RNF125, RPL13, RPL19, RPL24, RPL36, RPS6KB1, RPUSD4, RSAD2, RSKR, RUBCNL, RUVBL1, S100A10, S100A12, S100A3, S100A8, SAMTOR, SASH1, SCO1, SDC3, SDHD, SDR39U1, SEC13, SEC23B, SEC24A, SEC61G, SELENOM, SELENOP, SEMA3A, SEMA3B, SEMA4F, SERPINB2, SERPINE1, SF1, SFN, SFSWAP, SGK1, SH2B1, SH3RF3, SHANK2, SHLD1, SKI, SLA, SLC1A3, SLC25A19, SLC2A1, SLC2A6, SLC35B4, SLC35F6, SLC36A1, SLC38A10, SLC39A5, SLC41A2, SLC48A1, SLC4A1, SLC4A4, SLC60A1, SLC6A3, SLC7A1, SLC7A6, SLC8A1, SLC9A2, SLCO2B1, SMAD3, SMAD4, SMARCD1, SMC2, SMC3, SMC6, SMCHD1, SMOC1, SMPD2, SMPDL3B, SNAPC2, SNRPA1, SNX11, SNX14, SNX5, SOCS1, SORL1, SP1, SP100, SPI1, SPINK2, SQSTM1, SRP54, SRSF5, SSBP4, SSU72, ST6GAL1, STARD3, STK32B, STON2, STRIP2, STX6, SUMO3, SUV39H1, SYBU, SYDE1, SYMPK, SYNE1, SYS1, TAB1, TAF5, TARBP1, TC2N, TCAF1, TCEAL1, TCFL5, TCL1A, TEX11, THEM6, TJP1, TLE3, TLR2, TLR7, TMED2, TMEM176A, TMEM45B, TMEM59, TMEM80, TMSB15A, TNF, TOMM20, TP53I3, TPGS2, TRAPPC2L, TRIB1, TRIM2, TRIM21, TRIM22, TRIO, TSLP, TSPAN12, TSPAN31, TTC1, TTC12, TTLL6, TUBB2B, TUBB4A, TUBB4B, TWSG1, TXNL1, U2SURP, UBE2C, UBE2E1, UBE2E3, UBTD1, UCHL1, UCK2, UCN3, UNC13B, UNC5A, URB2, UROS, USF3, UTP23, VAT1, VCAM1, VDAC3, VEZT, VLDLR, VPS45, VRK1, VWA3B, WARS1, WDR18, WDR26, WDR45, WDR82, WNT1, WWP1, WWTR1, XK, XPOT, XRCC3, ZBED5, ZDHHC2, ZFAND4, ZGRF1, ZNF207, ZNF365, ZNF563, ZNF571, ZNF749

Column: ADVS-8-2101458-s006.xlsx-S_Table_8_1_TCGA-Unnamed_161
Caption: Supporting Table 8.1  Click here for additional data file
Genes (720): AAGAB, ABCB11, ABHD14B, ACACA, ACAD8, ACAT2, ACKR1, ACSM2A, ACTA2, ACTN1, ACTN4, ADAMTS5, ADAMTS9, ADAMTSL4, ADD3, ADGRE1, ADPRM, ADRA2A, ADRB1, AEBP1, AFF4, AGRN, AIMP2, AK1, AKIRIN2, AKR1C1, ALAS1, ALDH1B1, ALDH7A1, ALDOA, ALOX15B, AMER3, AMMECR1, AMOTL2, AMT, AMY1A, ANK1, ANK3, ANKH, ANKRD11, ANKRD33B, ANKRD36B, ANP32B, ANTXR2, ANXA3, AP3B2, APOC1, APP, AQP1, ARAP2, AREG, ARFGAP1, ARHGAP1, ARHGAP17, ARHGAP22, ARHGAP24, ARMC2, ARPC1B, ARRDC3, ASPM, ATG10, ATG101, ATOSA, ATRNL1, AURKB, AVL9, B3GNT4, B4GALNT2, BACH1, BAG6, BARD1, BARX2, BCAS1, BCCIP, BCL2A1, BCL2L11, BCL3, BCLAF1, BEX1, BGN, BMP8B, BNIP3L, BRS3, BTG1, C19orf33, C1GALT1, C3AR1, C7, CA13, CAAP1, CACNG7, CALCOCO2, CALCRL, CALHM6, CALM1, CALM2, CAMTA1, CANT1, CAP1, CAP2, CARD10, CBLB, CBX2, CBX3, CCDC125, CCDC152, CCDC32, CCDC6, CCKAR, CCN2, CCNB1, CCND1, CCNF, CCNG2, CCR7, CCT4, CD151, CD1C, CD24, CD28, CD46, CD53, CD68, CDC20, CDC25B, CDCA7L, CDCA8, CDK1, CDK14, CDKL1, CDKN2D, CDON, CDYL, CEBPD, CELF2, CENPF, CENPK, CEP70, CERCAM, CGA, CHML, CHMP1A, CHST4, CMBL, CMTM2, CNBP, CNOT12, CNOT6, CNOT6L, CNOT7, CNTFR, COA7, COL1A2, COL4A1, COL4A6, COLGALT2, CORO1A, COX5B, CPN1, CPSF7, CPT2, CPVL, CRIPTO, CSF2RA, CSRP2, CTCF, CTF1, CTSK, CUX1, CX3CL1, CXCL10, CXCL6, CYP4X1, CYRIB, CYSLTR2, DAB2IP, DBT, DCP2, DCTN2, DDR1, DDX39B, DEFA3, DGAT1, DGKA, DHCR24, DHFR, DHRS3, DKK3, DNAH3, DNAJC1, DNAJC21, DNM2, DOCK11, DOP1B, DPF2, DPYSL2, DSP, DUSP1, DUSP14, EARS2, ECT2, EDN1, EEF1AKMT3, EEIG1, EFEMP1, EGR2, EIF1B, EIF2A, EIF4A1, EIF4G1, EIF4G3, EMP3, ENO1, ENO2, ENSA, ENTPD2, EP300, EPHA1, EPHA3, ERCC4, ERO1A, ESCO2, ETNK1, ETS1, EXOC7, EXOSC4, EZH2, F2R, FAM89B, FANCI, FANCM, FASN, FASTKD2, FBLN1, FBXO3, FEM1B, FEN1, FFAR1, FGB, FGF20, FGF9, FGFR1, FGFR2, FILIP1L, FLT3, FMO4, FN3K, FNTA, FOXRED2, FRY, FSCN1, FSHR, FSTL1, FUCA1, GAB1, GALK1, GALNT4, GAS6, GATM, GBP3, GCA, GDNF, GDPD1, GFPT2, GGA2, GGCT, GGT5, GINS3, GLE1, GNA11, GNA13, GNAI1, GNAS, GNG10, GOT2, GPD2, GPR65, GPS1, GPSM1, GPX4, GREM2, GRK2, GSTK1, GUCY1A2, H2AX, H4C12, HAAO, HADH, HAS1, HAT1, HAX1, HDAC2, HDAC9, HDGF, HES1, HEY1, HGFAC, HLA-DMB, HLA-DQB1, HMGA2, HMGB2, HMGN4, HMMR, HNF1B, HOOK2, HOPX, HOXA2, HOXB6, HOXC13, HOXC6, HS3ST2, HSBP1, HSPA4L, HSPA8, HSPG2, ICAM3, ICAM4, IDO2, IER2, IFIT1, IKBIP, IL10, IL15, IL15RA, IL17D, IL1B, IL1R2, IL4, IL4R, ILRUN, INPP5D, INSIG1, INTS3, INTS6, IRAK3, IRF8, IRF9, ISOC1, ITGAV, ITIH2, ITIH4, ITPK1, ITPR1, ITPR3, JAKMIP2, JPT1, KATNA1, KCNJ9, KCNS3, KIDINS220, KIF15, KIF23, KIF2A, KIFC1, KLF9, KLHL24, KPNA2, KRR1, KRT14, KRT23, KRT80, KTN1, LAD1, LAMA2, LCN2, LDLR, LECT2, LEF1, LEPROT, LIF, LIMCH1, LIMK1, LMO3, LOC389831, LRRN2, LSM14A, LSM2, LTBR, LUM, LY9, MAG, MAGED1, MAOA, MAP1A, MATN2, MCM4, MCM7, MCM8, MET, MIX23, MKI67, MLLT11, MMD, MMP17, MMP7, MMRN1, MMS22L, MRPL14, MRPL37, MST1R, MT2A, MTCL1, MTOR, MVB12B, MXRA7, MYH9, MYORG, NAB1, NADK, NAIP, NBR1, NDNF, NDUFA7, NDUFAF3, NDUFC1, NDUFS7, NECTIN3, NFATC1, NINL, NLRP1, NOB1, NOP2, NOX4, NPC2, NPPA, NPR2, NSD2, NSDHL, NSFL1C, NUP54, NUP85, NUPR1, NUSAP1, NXT2, OASL, OGA, OLIG2, OPRK1, OR4C12, OR4X1, OTP, P4HB, PAM, PAQR3, PAX3, PBX1, PCDHB13, PCDHB5, PCGF3, PCLO, PCOLCE, PDE4D, PDF, PDGFA, PDGFRA, PECAM1, PERP, PEX11A, PEX19, PFN2, PGAP3, PGGT1B, PGM1, PHGDH, PHTF2, PIF1, PIK3R1, PIP5K1A, PITPNB, PKMYT1, PLCXD3, PLEK2, PLIN2, PLK4, PLSCR1, PMM1, POP5, PPAN, PPARA, PPFIA1, PPIL1, PPM1G, PPOX, PPP1CA, PPP1R10, PPP2CA, PPP2R5C, PPP2R5E, PPY, PRC1, PRDM15, PRDX1, PRELP, PREP, PRKG1, PRMT2IP, PROM2, PSEN2, PSG7, PSMD9, PSME2, PSMG1, PSPC1, PSPN, PSRC1, PTBP3, PTH1R, PTK2B, PTPRC, PTPRE, PTPRO, PTPRZ1, PTTG1, PTTG1IP, PYGL, PYGO2, QRICH1, R3HDM4, RAD18, RAMP3, RAP1B, RAPGEF2, RARB, RASL10A, RASSF9, RBCK1, RBM10, RBM12, RBMS3, RBP7, RECK, REEP2, REPIN1, RFC1, RFC4, RFWD3, RGS10, RGS12, RGS2, RGS3, RHAG, RHBDD3, RIGI, RMDN3, RNASE4, RNF130, RNF135, RNF138, RPAIN, RPL19, RPL21, RPL28, RPS19, RPS25, RPS6KA1, RPUSD1, RPUSD4, RRP9, RUFY4, RUNX1T1, RUSC1, S100A12, S100A2, S100A6, S100A9, SAMD10, SAMD9, SDCBP, SDR9C7, SEC24B, SEC61A1, SEMA3B, SEMA6A, SENP7, SFPQ, SH3RF1, SHFL, SHTN1, SIAE, SINHCAF, SIPA1L1, SIRPA, SIVA1, SKA3, SLC15A3, SLC16A3, SLC16A4, SLC22A9, SLC24A5, SLC25A14, SLC25A16, SLC25A22, SLC25A36, SLC25A44, SLC29A1, SLC38A1, SLC39A9, SLC40A1, SLC4A2, SLC4A7, SLC52A2, SLC5A3, SLC5A6, SLC6A11, SLC6A4, SLC7A1, SLFN11, SLFN12L, SMAD6, SMC4, SMC5, SMOC2, SMPX, SMURF1, SNAPC1, SNRPD1, SOCS2, SORT1, SOX15, SPESP1, SPG7, SPIRE1, SPON2, SPOPL, SRP68, SRSF1, SRSF3, SRSF9, SSH3, SSX2, ST3GAL5, ST6GALNAC6, STAMBPL1, STAT1, STC1, STIL, STX3, SUCO, SULT1A1, SULT2B1, SYCP3, SYDE1, TACR1, TAGLN2, TBC1D31, TBCB, TBCCD1, TCF12, TCN2, TENT5C, TFPI, TFPI2, THBD, THBS1, TIA1, TIMP1, TIMP3, TLN1, TLR3, TMED5, TMEM131L, TMEM158, TMEM165, TMEM200A, TMEM273, TNFAIP3, TNFSF11, TOX2, TPGS1, TRA, TRAF3, TRAPPC4, TRIM21, TRIP13, TRMT10B, TRPV4, TSPAN12, TUFM, TVP23B, UBE2M, UBXN4, UGT3A1, ULBP1, UPK1A, UQCRC2, USH1C, USP12, USP19, USP2, USP46, VCAM1, VCL, VEGFA, VIM, VPREB3, VPS13C, VPS35, VSIG4, WDR43, WWTR1, XRN1, YES1, YIPF2, YJU2B, ZBTB48, ZFPM1, ZFYVE28, ZNF16, ZNF248, ZNF292, ZNF304, ZNF407, ZNF419, ZNF441, ZNF550, ZNF567, ZNF593, ZNF678, ZNF710, ZPBP

Column: ADVS-8-2101458-s006.xlsx-S_Table_8_1_TCGA-Unnamed_162
Caption: Supporting Table 8.1  Click here for additional data file
Genes (725): ABCA1, ABCC1, ABHD14A, ABLIM3, ABTB3, ACO1, ACSL6, ACTR3B, ACVR1B, ACVRL1, ADAP2, ADCK5, ADGRA3, ADIRF, ADRA1D, ADRB2, AFG2A, AGO2, AHNAK2, AHSG, AKAP12, ALDOC, ALOX5, ALPP, AMPD2, ANAPC7, ANK2, ANK3, ANKEF1, ANKRD55, ANKS1A, ANO1, ANP32A, ANPEP, AP1B1, APCDD1L, APOBR, ARAF, ARHGAP20, ARHGAP42, ARHGAP5, ARHGEF7, ASXL2, ATF1, ATF5, ATP11C, ATP2A2, ATP5PB, ATP6AP1, ATP6V0C, ATP6V1C2, AVP, B4GALNT1, B4GALNT2, BAX, BCAT1, BICD1, BMP5, BNC2, BNIP3L, BTBD17, BUB1, C1QTNF4, C21orf91, C2CD2, CA5B, CATSPERZ, CBFB, CBL, CBX5, CCL2, CCND2, CCNDBP1, CCNL1, CCNL2, CCR8, CCT3, CCT5, CD40, CD79A, CD93, CD96, CDC25A, CDC42EP3, CDC42SE1, CDC6, CDC7, CDCA2, CDCA7, CDH1, CDH18, CDK2AP1, CDK7, CEACAM16, CELSR1, CENPN, CENPV, CEP250, CFAP141, CHD3, CHRNA7, CHST11, CHST12, CHST5, CHTOP, CIAPIN1, CIDEA, CITED4, CKS1B, CLCA1, CLDN10, CLEC12A, CLEC2L, CLEC7A, CLIP1, CLP1, CNOT3, CNOT8, CNPY2, COL11A1, COL13A1, COLEC12, COPRS, COX5B, COX7A2, COXFA4, CP, CPA3, CPNE1, CPPED1, CRABP2, CREB3L4, CRIP1, CRIP2, CRISP3, CRTC2, CRYZ, CSF3, CSGALNACT2, CSNK1D, CSPG4, CTF1, CTNNA1, CTNNAL1, CTNND1, CTSS, CTTNBP2NL, CXCL11, CXCL12, CXCL2, CXCR4, DAB1, DAG1, DBI, DCDC2, DCLK1, DEFA4, DGCR2, DGKA, DGKB, DGUOK, DMRTC1B, DNAJA1, DNAJB9, DPAGT1, DPH2, DPP3, DPYSL5, DRC11, DSN1, DTNBP1, DUSP1, DUSP3, DUSP4, E2F3, ECM2, ECT2, EEIG1, EGLN1, EGR3, EHMT2, EI24, EIF2S1, EIF5, ELOVL3, EMILIN1, EML1, EMP2, EMX1, ENTPD5, EPHX2, EPN3, ERBB4, ERH, ERP44, ESRRB, EZHIP, F2RL1, F3, FANCI, FAR2, FAS, FCAR, FEN1, FFAR3, FGF5, FLI1, FLRT3, FMN2, FOS, FOSL2, FRMD4B, FTH1, FYN, G2E3, GABARAPL1, GALNT14, GALNT2, GAMT, GCHFR, GDF15, GGH, GH1, GJC1, GLMP, GLRX3, GMNN, GNA13, GNAL, GNB4, GNG11, GOLM1, GPC5, GPR35, GPRC5C, GRAMD1B, GRIP1, GSDME, GSTA4, GSTCD, GSTT2, GUCY1A1, GYS1, H4C16, HADHA, HAT1, HBD, HBM, HBP1, HCFC1, HDIP1, HECTD1, HELLS, HERC5, HERPUD1, HHEX, HMGB2, HMGN2, HNRNPA1, HORMAD1, HOXA9, HOXB2, HOXB8, HOXD8, HS6ST1, HSD17B6, HSPA4, HTR2C, HTRA3, HUS1, HYOU1, ID1, ID2, IFIT2, IFITM1, IGFLR1, IL12RB1, IL1RN, IL34, IL4R, IL6ST, ILF3, IMMP2L, INAVA, INSL3, INTS1, INTS2, IPO7, IRF4, IRS2, IRX3, ISLR, ITFG1, ITGAX, ITGB7, ITGB8, ITPR2, ITSN1, JAG1, JCHAIN, JMJD6, JPT1, JTB, JUP, KCND1, KCNJ10, KCNJ2, KCNJ8, KCNMA1, KCNQ2, KCTD15, KHDRBS3, KIF11, KIF4A, KIF5B, KLF9, KLHL14, KLHL2, KLHL7, KLK12, KRT7, KTN1, LANCL1, LAT, LAT2, LCT, LDB1, LDHB, LEP, LEPROT, LGALS8, LHCGR, LIMK1, LIMK2, LMOD1, LNX1, LOX, LPGAT1, LPP, LSM2, LSM5, LSS, LTK, MAGED4B, MALL, MAP2, MAP2K4, MAP3K15, MARCKSL1, MBD2, MBNL2, MBTPS2, MCAM, MCL1, MCM10, MCU, MDM2, ME1, MEGF8, METTL25B, METTL9, MFGE8, MFNG, MGAM, MICB, MICOS13, MID1, MIF, MIGA2, MKI67, MKRN1, MLH1, MMD2, MMP11, MMP19, MNMIP1, MPO, MRC1, MRFAP1, MRPL20, MRPL4, MRPL52, MRPL57, MSI2, MSR1, MT2A, MUC1, MUC4, MX1, MX2, MXRA7, MYH11, MYL1, MYO6, NAP1L5, NARF, NBN, NCAN, NCR3LG1, NDNF, NDUFA3, NDUFC2, NEDD4L, NEGR1, NELFA, NETO1, NF1, NFKB2, NFKBIA, NHERF1, NOS1AP, NQO1, NR1D2, NR2E1, NR4A2, NSD2, NTAQ1, NTS, NUCLEOLIN, NUDT11, NUFIP2, NUMA1, NUP210, NUP42, OBSL1, ODF2L, OGA, OLFML1, OLIG2, OPA1, OR51V1, OSER1, PABPN1, PAFAH1B1, PARP2, PC, PCBD1, PCDH18, PCID2, PCSK5, PDCD5, PDIA5, PDIA6, PDK2, PDK3, PDRG1, PELI1, PEX11A, PF4, PFDN6, PGD, PGM2, PI3, PIK3R1, PIM2, PITX3, PKM, PLAAT3, PLAC8, PLAGL1, PLEKHG3, PLEKHO1, PLIN3, PLK1, PLK4, PLPP3, PLS3, PLXDC1, PLXDC2, PMEPA1, PMP22, POFUT3, POLR2D, POLR3F, POMGNT1, POP7, POPDC2, PPIA, PPM1B, PPP1CC, PPP1R2C, PPP1R3C, PPP2CB, PPP2R5B, PPP2R5C, PPP3CA, PPP6C, PRC1, PRDM14, PRDM6, PRELID3B, PRELP, PREX1, PRKAG2, PRKAR1B, PRKCA, PRKCB, PRKG2, PRP4K, PRPF19, PRPF40A, PRPSAP1, PRSS16, PRUNE1, PSMD10, PSMD6, PSMD8, PTH, PTPRE, PYGL, PYM1, QPCT, QSER1, RAB6B, RABEP2, RAD21, RAD51, RAD54L, RAD54L2, RAD9A, RAP1B, RAPGEF2, RASAL3, RASSF4, RBBP6, RBM19, RBM47, RBP4, RFX1, RHEB, RHO, RNASE1, RNASE6, RNF4, RNF5, RNMT, ROCK1, RPF2, RPL13, RPL22, RPL26L1, RPL30, RPS21, RPS27, RRBP1, RRS1, RSU1, RTKN, RWDD4, RYK, SACK1F, SARAF, SAT1, SBF2, SCAF4, SCRIB, SDC4, SDCBP2, SDHC, SDS, SEMA3C, SERPINB1, SERTAD3, SHCBP1, SHMT1, SHROOM2, SKIL, SLC13A2, SLC13A5, SLC17A2, SLC1A5, SLC22A7, SLC25A14, SLC25A18, SLC25A5, SLC35G1, SLC38A2, SLC39A1, SLC39A10, SLC39A14, SLC3A2, SLC5A1, SLC6A12, SLC7A7, SLCO1B3, SMAD4, SMARCC1, SMC3, SMC4, SMCHD1, SMCR8, SMTN, SNED1, SNPH, SNRPD2, SNRPN, SOCS1, SOCS2, SOX9, SP2, SPDYE3, SPI1, SPIB, SPNS3, SPOCK2, SQSTM1, SRD5A1, SRGN, SRP72, SRPK3, SSB, SSR4, SSRP1, ST3GAL5, ST8SIA4, STAM, STAMBPL1, STING1, STK17B, STK4, STMP1, STX7, SUCO, SULT1B1, SUV39H2, SYT2, SYT3, TAF12, TANK, TBCD, TBL1XR1, TBR1, TBXT, TCEAL2, TCIM, TDRKH, TEX264, TFAP4, TFF3, TFPI, TGFBR3, TGIF2, THAP6, TIA1, TIAM1, TIMM17A, TIMM22, TINAGL1, TK1, TK2, TMED5, TMEM123, TMEM131, TMEM39A, TMEM87B, TMSB10, TNFAIP3, TNFRSF25, TNFSF10, TNPO2, TOB1, TOP1, TOP2A, TP53, TPD52L3, TPM1, TRIB2, TRIM16, TRIM37, TRPC7, TSC2, TSC22D3, TSPYL1, TSR1, TTC39B, TTK, TTLL5, TUBA1B, TUBA1C, TUBB2B, TUBGCP2, TXNL4A, UBAC1, UBC, UBE2C, UBE2Q2, UBE2QL1, UBXN2A, UGT1A6, UQCR11, USP3, USP33, UVSSA, VAMP5, VAV1, VDAC1, VPS37B, WDR20, WIPF1, WNT10B, WNT3, WRN, WSB1, XCL2, XPO1, XRN1, YARS1, YWHAB, ZBED1, ZBED5, ZBTB1, ZBTB21, ZCCHC10, ZFHX4, ZGRF1, ZMYND19, ZMYND8, ZNF260, ZNF282, ZNF395, ZNF440, ZNF444, ZNF445, ZNF608, ZNRF4

Column: ADVS-8-2101458-s006.xlsx-S_Table_8_1_TCGA-Unnamed_163
Caption: Supporting Table 8.1  Click here for additional data file
Genes (715): AASS, ABCD3, ABCG4, ACAD9, ACLY, ACRV1, ACSL3, ACTB, ACYP1, ADCY1, ADGRA2, ADGRE2, ADH5, ADORA2B, ADPRM, ADRB3, AFF3, AGPAT3, AGR2, AGT, AIP, AKAP12, ALG6, ALOX5AP, AMDHD2, AMPD2, ANKRD10, ANKRD17, ANKRD27, ANLN, ANXA2, APAF1, ARF6, ARHGAP11A, ARHGAP15, ARHGAP17, ARHGAP29, ARHGEF10, ARPC1A, ARSD, ARSJ, ARTN, ASAH1, ASB1, ASB13, ATAD5, ATF2, ATF5, ATG16L1, ATIC, ATP13A2, ATP1B3, ATP2B1, ATP6V1A, ATP6V1B2, ATP8A1, ATP8B2, ATXN7L3B, B3GNT2, B3GNT4, B9D1, BACE2, BAG6, BANK1, BCAN, BCAP31, BCAR1, BCKDHA, BCL6, BCL7C, BCLAF1, BEX1, BMAL1, BMP3, BNC2, BRF1, BRI3BP, C2orf42, C5orf24, C8orf34, CACNA2D2, CACNG5, CAMK1D, CAMK2N1, CASQ1, CAST, CBFB, CBX5, CCDC88A, CCL23, CCL3, CCM2, CCNB2, CCPG1, CCT5, CD248, CD44, CD47, CD83, CD84, CDA, CDC25B, CDC42EP1, CDC45, CDC50B, CDH1, CDH10, CDH2, CDH24, CDK2, CDKN1A, CDS1, CEACAM1, CEL, CELSR3, CENPA, CENPF, CENPT, CEP170B, CERT1, CES3, CFDP1, CGNL1, CHCHD7, CHD4, CHKB, CHMP3, CHRM1, CHST8, CIITA, CIZ1, CKAP4, CKS2, CLDN2, CLOCK, CLU, CLVS1, COL12A1, COL18A1, COL4A4, COPS7A, CORO1A, CORO2B, COX7C, CPT1A, CPTP, CR1, CRACDL, CREBBP, CRIP1, CRYBB2, CSH2, CSNK1E, CSNK2A2, CTBP1, CTBP2, CTDSPL2, CTSB, CXCL5, CYP2C19, CYP2R1, CYP4A22, CYSLTR1, CYTH1, DCK, DCSTAMP, DDIT4, DDX39A, DDX3Y, DEF6, DEFA5, DEPDC1, DEPP1, DGCR8, DGKG, DHCR24, DHRS2, DIDO1, DLGAP3, DNAI7, DNAJC17, DNAJC4, DNER, DOK7, DSCAML1, DST, DUSP18, DUSP19, DUSP5, DUSP9, DYNC2I1, DYRK1A, E2F3, E2F5, EAF2, EBPL, EGR1, EIF2B2, EIF4G3, ELK3, ELL, EMG1, ENAH, ENO2, ENTPD3, EPHB6, EPHX1, EPS8, ERMP1, ESPL1, ETNK1, ETV4, EVI5, EXOC8, EYA4, FAAP100, FABP9, FAM107A, FAM111A, FAM120C, FAM91A1, FANCA, FAT1, FBLN2, FBXW9, FFAR2, FHAD1, FKBP5, FLRT2, FMR1, FOSB, FPGS, FRAT2, FZD2, GAA, GABPB1, GABRE, GARRE1, GATM, GFOD2, GGH, GH1, GH2, GJB5, GLI3, GLRX, GNA11, GNA13, GNAI1, GOLGA2, GORASP1, GPR180, GRAMD1B, GRB2, GRIN2A, GRK3, GRPEL1, GSDMC, GSR, GSTO1, GSTZ1, GTF2I, GUCY1B1, H1-2, H2AC6, H4C12, H4C15, H4C3, HADH, HBP1, HDAC1, HDAC3, HDAC9, HDGF, HECTD2, HELT, HGH1, HIP1, HIVEP3, HMBS, HMGB3, HMGCL, HMGCR, HMOX1, HNF1B, HOOK1, HOXD3, HPF1, HSF2, HSP90B1, HSPA4, HSPH1, HTR4, ICAM2, IER2, IFI27, IFI30, IFI44, IFNGR1, IGF2, IGFBP2, IGFBP5, IGFBP6, IL11, IL17RD, IL18, IL18R1, IL20RA, IL36G, IL6ST, INO80D, IPO5, IRF4, IRF7, IRX3, ITGA1, ITPRID2, IVD, JAKMIP1, KAT2A, KCNJ11, KCNJ3, KCNJ8, KCNQ3, KCNU1, KCTD10, KDM5A, KIF14, KIF5C, KISS1, KLF2, KLHL20, KLHL21, KNG1, KNTC1, KPNB1, KRT80, LAMP2, LAMP3, LAP3, LCP1, LEFTY2, LGALSL, LILRA2, LIMCH1, LIMS1, LRP5, LRPPRC, LRRC15, LRRC4C, LRRFIP1, LY9, MACROH2A1, MAFB, MAFF, MALT1, MAN1A1, MAP2K3, MAPKAPK3, MBP, MCM3, MCM4, MCM6, MEGF11, MEN1, MEP1B, MFSD11, MGAT4A, MIOX, MIS18A, MKI67, MLF1, MMP2, MMP9, MNAT1, MPPED2, MRGPRF, MT1F, MTF2, MUC3B, MX2, MYB, MYCL, MYL4, MYLIP, MYLK, MYO10, MYO5C, MYOM3, MYSM1, NAPSA, NAXD, NDRG4, NDUFA6, NDUFS1, NDUFS3, NEDD4L, NEFL, NES, NEU1, NEUROG1, NFE2L1, NFIC, NFKB2, NFKBIZ, NHERF1, NOAZFP, NPBWR2, NR3C1, NR4A3, NTN1, NUAK2, NUCB2, NUMA1, NUPR1, NUSAP1, NUTF2, OAZ2, OFD1, OGFR, OGT, OPN1SW, OPTN, OR6C65, OR7C2, OR8D1, OSMR, P2RX4, PAK6, PAMR1, PAPPA2, PARK7, PARP1, PARP9, PAWR, PAX6, PBX1, PBXIP1, PCK1, PCM1, PCOLCE2, PDCD5, PDE10A, PDGFB, PDHA1, PDZRN3, PECR, PENK, PGM1, PGRMC2, PIPOX, PITX1, PKD2, PKM, PKMYT1, PKP4, PLA2G4D, PLAAT4, PLAC1, PLD1, PLEK, PLEKHA2, PLPP3, PLS1, PLS3, PLXDC1, PMF1, PMP22, PNPLA7, PODXL, POGLUT1, POLA2, PON1, PPA1, PPL, PPME1, PPP1R15A, PPP2R1A, PRELP, PRG2, PRIM1, PRKAG2, PRKCI, PRKCQ, PRKD2, PRKDC, PRKG1, PRMT2, PRMT8, PRPS1, PRR11, PRRX2, PSAP, PSD, PSD3, PSMA6, PSMC1, PSMC6, PSMD11, PTAFR, PTEN, PTGFR, PTPRB, PTPRK, PTPRM, PUM3, PVALB, PVRIG, PWP1, QKI, RAB3GAP1, RAC2, RAD51AP1, RALGAPA2, RANBP2, RBBP4, RECQL, RECQL4, REEP1, REST, RFC3, RFX7, RGS14, RIDA, RIGI, RIPOR1, RNASE8, RNASEH2C, RNF6, RNGTT, RORC, RPL10A, RPL23A, RPL31, RPL37, RPL38, RPP40, RPS9, RRBP1, RRP1B, RRP7A, RSAD1, RTL8C, RTN1, RTN2, RUNX2, RYR3, S100A13, SAP30, SASH3, SAT1, SC5D, SCML1, SCN3A, SDC1, SELP, SEMA3B, SEMA3D, SEMA5A, SERPINB2, SERPINE1, SFMBT2, SGPP1, SKP2, SLC11A2, SLC12A8, SLC16A4, SLC18A2, SLC1A2, SLC25A16, SLC25A29, SLC26A9, SLC27A3, SLC28A3, SLC2A6, SLC33A2, SLC35B3, SLC35D2, SLC35E3, SLC37A1, SLC37A4, SLC38A2, SLC45A4, SLC5A2, SLC6A13, SLC9A2, SLC9A9, SLCO4A1, SLPI, SMAD1, SMAD2, SMIM14, SNAP23, SNAP25, SOD1, SOD2, SOS1, SOX12, SOX4, SOX5, SP100, SP110, SPARC, SPATA13, SPATA2, SPP1, SPRED2, SPRR3, SPRY3, SPTLC2, SPX, SQSTM1, SREK1IP1, SRPRA, SRSF11, SRXN1, ST3GAL1, STAB2, STAM, STAR, STAT3, STK24, STK3, STMN1, STON1, STXBP1, STXBP6, SULF1, SULT2B1, SUPT4H1, SYDE1, SYNGR4, TAC1, TAP1, TBC1D2B, TCEAL9, TCIM, TDRD3, TELO2, TENT4A, TENT5A, TFCP2L1, TGFB2, TGFBR2, TGIF1, THUMPD1, TIMM17A, TLE1, TLR6, TM7SF3, TMBIM1, TMED5, TMEM107, TMEM108, TMEM109, TMEM167A, TMEM208, TMEM255A, TMEM45A, TMX4, TNFRSF10B, TNRC6B, TOMM20, TOMM70, TP53INP1, TP63, TPM4, TRAF3IP3, TRAK2, TRIB3, TRIM29, TRIM7, TRIP12, TSFM, TSHB, TTLL4, TUBA4A, U2SURP, UBA52, UBC, UBE2C, UBE2J1, UBR4, URI1, USB1, USH1C, UTP3, VAPA, VASH1, VAV3, VEGFA, VEGFC, VGLL3, VLDLR, VNN1, VPS29, VTA1, WASHC3, WDR1, WDR19, WNT5A, WWTR1, XRCC4, YOD1, ZBED11, ZFP36, ZFP62, ZMYM6, ZNF226, ZNF32, ZNF587, ZNF593, ZNF652, ZNF700, ZNF91

Column: ADVS-8-2101458-s006.xlsx-S_Table_8_1_TCGA-Unnamed_164
Caption: Supporting Table 8.1  Click here for additional data file
Genes (709): AASDHPPT, ABCE1, ABHD17C, ACADS, ACER2, ACSS1, ACYP1, ADAM19, ADARB2, ADGRG1, ADH4, ADM, ADRA1B, ADRB3, AFAP1L2, AGPAT5, AGXT, AHCTF1, AKAP19, AKR1B10, ALAS1, ALB, ALCAM, ALDH1A1, ALDH5A1, ALG3, ANGPT1, ANGPTL2, ANPEP, AP3B1, AP3S2, AP4S1, API5, APLP1, APOBEC3B, ARHGAP28, ARHGEF18, ARID3A, ARID5B, ARIH1, ARL4C, ARLN, ARTN, ATG7, ATL1, ATP10B, ATP11C, ATP9A, ATPAF2, B9D2, BAK1, BARX1, BDKRB1, BIRC6, BLK, BMP2, BPIFA1, BPIFA3, C19orf12, C21orf58, C3orf52, C4orf46, C5orf34, CA12, CACNA1C, CALHM6, CALU, CAMK2G, CAPRIN1, CARD10, CASK, CBR3, CCDC62, CCL4L1, CCNB1, CCNB1IP1, CCNC, CCND3, CCNG2, CCNH, CD34, CD44, CD53, CD7, CD86, CD8B, CDC27, CDC42EP4, CDCA7, CDCA8, CDK1, CDK2AP2, CDV3, CENPH, CENPW, CEP350, CERCAM, CERK, CERT1, CFAP221, CFD, CFHR1, CGAS, CHD1L, CHEK1, CHMP4C, CHRM2, CITED2, CKAP2, CLDN7, CLEC2B, CLTC, CNOT9, COG3, COL1A1, COL4A4, COL4A5, COL4A6, COL7A1, COQ8B, COX11, COX20, CPT1A, CPT2, CRCP, CREB1, CREBRF, CSE1L, CTNS, CTRC, CTSH, CUEDC2, CUX2, CXADR, CXCR4, CYB5R2, CYBA, CYCS, CYP4X1, CYSTM1, CYTH4, CYTIP, CYTL1, DBT, DCK, DCN, DCTD, DCUN1D3, DCUN1D5, DEFA6, DEFB1, DGKH, DHCR24, DHX40, DIO3, DLGAP5, DLK1, DLX1, DNAJB4, DNAJB6, DNAJC15, DRC9, DTL, DUSP5, DZIP3, E2F7, EAF1, EBF2, ECE2, ECI1, ECPAS, EDRF1, EFCAB7, EGR3, EHF, EIF2AK3, EIF2B3, EIF2S3, EIF5, ELAVL4, ELOA, ELOVL2, ELOVL6, EMP3, ENDOD1, EPB41L2, EPHA1, EPOR, ERO1A, EVA1A, F2RL3, FAM110B, FAM209B, FAM53C, FBH1, FBXW7, FCGR2A, FEN1, FGF1, FGF2, FGFR4, FH, FHL1, FHOD3, FIGNL1, FNBP4, FOXD3, FOXO3, FSTL3, FXYD6, FYN, G0S2, GADD45A, GALNT1, GAS7, GBA1, GFUS, GGNBP2, GGTA1, GH2, GIMAP4, GK, GLB1L2, GLCCI1, GLRX, GMNN, GMPR, GNB5, GON4L, GPD2, GPX7, GRB7, GRK2, GRM1, GRTP1, GTPBP2, GUK1, GULP1, H3-3A, H4C9, HAPLN1, HAT1, HAVCR2, HBEGF, HIPK2, HLA-B, HLA-DQA2, HOXA6, HOXA9, HOXC12, HSPA8, HSPA9, IFI35, IFRD1, IGBP1, IGDCC4, IGFBP5, IGFBP6, IL11RA, IL12A, IL13RA2, IL18, IL1B, IL1R1, IL27RA, IL5, IL5RA, IL6R, INPP5K, IPO7, IRAG2, IRGM, IRX2, ISCA1, ISG20, ITGAL, ITM2B, JAG1, JAG2, JAM2, JARID2, KATNA1, KATNAL2, KATNBL1, KCNJ12, KCTD12, KDM3A, KIF21B, KIFAP3, KIFC1, KLF10, KLF5, KLF9, KLHL20, KLHL25, KLHL5, KMO, KMT5A, KNG1, KPNA2, KRAS, KRT16, KRT18, KRT8, KRTAP20-2, LAMC1, LASP1, LCA5, LCN2, LCP1, LDHA, LDLRAP1, LGALS1, LGALS7B, LIMK1, LIMS2, LNX2, LPGAT1, LPIN1, LRP1, LRPAP1, LSM10, LTA4H, LTBP1, LTBP2, LUM, MACROH2A1, MAD2L2, MAFB, MANEA, MAP1LC3B, MAP3K11, MAP4K4, MAPK3, MAPK6, MAPK8IP2, MAPRE2, MARCKS, MATN2, MBNL3, MCL1, MCM10, MCM2, MCM5, MED31, MEIS1, METTL8, MFN1, MGAT4B, MIIP, MMP20, MMP3, MOGS, MORF4L1, MPHOSPH6, MRPL15, MRPL49, MRPL58, MRPS2, MRPS23, MRPS26, MS4A4A, MSX2, MT1E, MT1X, MTHFD2, MTX1, MYCN, MYD88, MYL7, N4BP2L2, NABP1, NAIP, NAMPT, NBEAL1, NDN, NDUFAF4, NDUFV2, NDUFV3, NEDD4, NEFM, NELL1, NINL, NLGN3, NMNAT2, NOP16, NOP56, NOP58, NOSTRIN, NOTCH4, NOX1, NPY, NQO1, NR1D2, NRG1, NRP2, NSD2, NTRK3, NTSR1, NUDT5, NUF2, NUP214, NUP35, NUPR1, OASL, OGFRL1, OGG1, OLFML3, OPTN, OR51E2, OR6C68, OR6P1, OR8D2, ORMDL1, OSBPL2, OTX2, OXCT1, OXTR, P3H4, P4HA2, PAFAH1B3, PAGE1, PAK1, PARP8, PASD1, PAX2, PBX1, PCNA, PDCD4, PDGFRB, PDLIM1, PEX11B, PEX11G, PHLDA2, PI4KB, PIK3R1, PIN4, PINX1, PITPNM2, PITX1, PITX2, PKLR, PKP2, PLA2G4A, PLEK, PLSCR1, PNRC1, PODN, POLE3, POLR1D, POLR1E, POLR1F, POMP, POTEM, PPFIBP1, PPIG, PPM1N, PPP1R15A, PPP1R2, PPP2R1B, PPP2R2C, PPP2R5E, PPT2, PRICKLE1, PRIM2, PRKAB1, PRKACA, PRKDC, PROKR2, PROM2, PROS1, PRR9, PRSS23, PRTG, PSCA, PSG7, PSMA6, PSMB4, PSMD12, PSMD2, PSMD5, PTCH1, PTF1A, PTGER1, PTP4A3, PTPN13, PTPN22, PTPRG, PYGO2, QPRT, RAB11FIP1, RAB11FIP2, RAB22A, RAB23, RAB33A, RAB3B, RAB5IF, RAC1, RACK1, RAG2, RANGAP1, RARB, RASGRP2, RBM23, RBM25, RBP4, RBPMS, RCC1, RCL1, RCOR1, RDH11, RDH16, REV1, REV3L, RFC5, RFX5, RGMA, RGS20, RIMS2, RIOK3, RNF19B, RPA1, RPL18, RPL18A, RPL24, RPL3, RPL39L, RPS16, RPS27A, RSF1, RSRC1, RUBCN, RUNDC3B, RUNX1, S100A10, S100A12, S100A14, SACM1L, SAMD9L, SAP18, SASH1, SAT1, SATB1, SCARB2, SCP2, SCUBE2, SDHA, SEC14L2, SELENOT, SELL, SEMA3E, SERPINB9, SERPINE2, SFMBT1, SFR1, SFRP1, SFRP5, SGCE, SH3BGRL, SHARPIN, SHMT1, SINHCAF, SIVA1, SKA2, SLC18A3, SLC22A4, SLC25A5, SLC27A5, SLC2A3, SLC30A6, SLC5A3, SLC6A8, SLCO2A1, SMAD1, SMARCA2, SMC2, SMOC2, SMOX, SMPD1, SMPDL3B, SMS, SMUG1, SMYD2, SNAPIN, SNCG, SND1, SNX33, SOCS3, SOCS5, SPARCL1, SPART, SPDEF, SPHK1, SPHK2, SPIDR, SPINK1, SPRY2, SQLE, SRD5A1, SREBF1, SRSF9, SSB, SSR1, ST8SIA1, STAT4, STC2, STK10, STOM, SUMF1, SUN2, SUPT5H, SURF2, SYAP1, SYPL2, SYTL2, SYTL3, TACR2, TANK, TBCD, TBL1X, TCEA1, TCEAL4, TCF19, TCF4, TFAP2C, TFEC, TG, TGFBR2, TGM2, TGOLN2, THSD1, THSD7A, THTPA, TIAL1, TIMELESS, TIMM21, TIMP1, TIMP3, TIPE3, TIPIN, TJP3, TLE3, TLR2, TM7SF2, TMC6, TMEFF2, TMEM187, TMEM37, TMEM38A, TMSB10, TMSB15A, TNFAIP3, TNFSF10, TOP2B, TPM4, TRABD, TRAK1, TRIAP1, TRIB1, TRIM16, TSC22D1, TTK, TTL, TUBA1A, TUBA1B, TUBB2A, TUBE1, TUBG1, TUT7, TXNRD3, TYSND1, U2AF2, UBD, UBE2D2, UBE2S, UBQLN2, UCP2, UGCG, USP11, USP15, USP54, VAMP3, VANGL1, VCPKMT, VLDLR, VPS13D, VPS26B, VTI1B, WDR54, WLS, WNT6, WSB2, WWP1, WWTR1, XCL1, XRN1, YAP1, YBX1, ZBTB20, ZFP36L2, ZMAT3, ZMYND8, ZNF135, ZNF423, ZNF529, ZNF667, ZNF714, ZNF785, ZUP1
